Paper: PMC7939233
Source: Rummagene, which extracts columns of genes from supplementary tables. Genes are given as human symbols even where the study used another organism, and not in the table's order.

Column: CTM2-11-e313-s011.xlsx-Sheet1_TMT-based_acetylome-Gene_name
Caption: Supporting Information  Click here for additional data file
Genes (762): RABEP1, PSMA5, PHPT1, POR, GOT2, HSPA5, PAICS, PGM1, MMGT1, MFAP4, BPHL, VDAC1, GART, SLC25A1, DAZAP1, RMDN3, SUB1, GBP1, FTCD, OSBP, CSE1L, MAOA, GCHFR, CTSD, SUCLA2, MSN, DNM2, GLYAT, ANXA2, PRDX3, AGXT2, ACO2, MDH1, HOGA1, RAB18, ABCF1, ACSS3, RPS21, PPP6C, COQ3, SEC23IP, FLNB, DHX15, PTPN23, DLD, STBD1, DGUOK, RDX, OGDH, SRPRA, FKBP2, RPL11, NPM1, SUCLG2, HBA1, PDHA1, MEF2D, FIS1, VAPA, SUGP2, ASPH, RBX1, MRPL46, ECHS1, ACSL1, VDAC3, CYP2C9, ADH1C, PSMB10, EEF1B2, CPT2, DNAI2, ACOT8, CBR4, RPS3, ALDH2, ATP5PB, HS1BP3, UBA1, SLC25A5, CYP3A4, TPD52L2, BCAT2, CTNNA1, CRK, STARD10, TMT1B, UGT2B7, LTA4H, DPP3, HCLS1, CISD1, STAT3, CFL1, RPS2, H2BC12, YTHDF2, CCT5, CBS, DCXR, LONP1, HNRNPU, OPLAH, NHERF2, HDHD3, NIPSNAP1, HAGH, EIF3L, GMPS, SERPINA1, PRDX1, DHRS4L2, FASN, HSPA8, MOB2, CRAT, RAC1, GCSH, YWHAE, EML4, MYH9, XDH, PLEC, ATP5F1C, SPTAN1, AK2, GNAI2, CD58, LDHA, GYS2, SULT2A1, AHCYL1, SULT1E1, TES, PTGR1, CAPN1, COX4I1, TYMP, RPS4X, ATP1B1, EIF4A1, GATD3, CAV1, SF3B1, ACOX1, SND1, RNPEP, PIPOX, TPM4, DMGDH, UAP1, ENO1, SPTBN1, ABAT, PPA2, SNRPD2, HMGCS1, GSTA1, AKR7A3, ARCN1, FAM162A, RAN, HACL1, FHL1, TIPRL, ACADSB, AP3B1, CSTF3, ADH1B, SFPQ, DMD, BDH2, SAT1, NONO, ME1, RNF40, PSMD2, NAMPT, AADAT, IDI1, TRAP1, VCP, TKFC, ATP6V1E1, IMPDH2, HSPD1, APOA1, TXNDC5, SEC31A, BLVRB, ADH1A, RAD50, GLOD4, PSMA3, ACOT9, RPS17, TBL3, IARS1, BCAP31, PARK7, DLST, TMED10, GAPDH, ANXA6, GRHPR, XRCC6, TMED9, MYLK, GDI1, NDUFA5, SHMT2, MRPS25, C3, SNX1, IVD, PSMA4, CBR1, FGB, PRDX6, USO1, P4HB, SRP9, CYP2E1, CDA, CDC42BPB, ALDH1L1, SERPINA10, FH, AKR7L, CPPED1, ABCD1, GCLC, ACADM, PPIB, HSD17B12, RPS24, GOT1, EPHX1, ARHGDIA, ECHDC3, HIBCH, MPC1, CCDC25, PSMD6, HSPB1, CNN3, TPR, COL6A3, LCLAT1, CAP1, BAAT, ALDH1A1, CMBL, DNAJA1, A2M, NIT2, HAAO, HNRNPL, DDT, BCKDK, LACTB, DSP, IARS2, FMO5, RPS19, RPN1, CCT3, PDIA3, RPL22L1, ABCC2, NUP188, APOL3, PSMD5, TATDN1, ARHGDIB, PA2G4, ENO3, MRPL28, SLC25A6, AKR1B10, GSPT1, HNRNPUL2, F9, PGAM5, CMPK1, ALDH4A1, FMO3, PCK2, GBE1, SCP2, RARS1, CYP2D6, NNMT, UGGT1, BCL2L13, FAHD2A, DDB1, PPIA, MMAA, AASS, SMC1A, PYGL, CARS1, LUC7L3, ING4, ACAA1, MRPL11, SSB, GUK1, AGFG2, SERPINB6, HPD, ETFDH, NT5C, PRKCSH, RUVBL2, ATIC, FBP1, SORD, NME2, NAPA, UTRN, NADK2, AHSA1, SNX5, TOP2B, GLUL, MAGEA6, AFG3L2, ALDOC, CKAP4, COMT, PCYT2, AIFM1, HSPA4, POLDIP2, PFN1, TTC1, RIDA, IDH1, ACTR6, CANX, FAM50A, PSMD1, CFHR1, TGM2, ACSM5, ALDH7A1, SNTB1, DOCK7, GSTZ1, MMUT, ITGA1, VPS35, SLC4A1, SNRPB2, UGT1A4, ADH4, H3-3A, CSDE1, TKT, NUP107, SLC25A3, HSP90AA1, SOD2, ERP44, UGP2, ALG2, CAPZA1, TAGLN2, NUP85, COASY, LMAN1, EP300, KYNU, FGG, SEC14L2, HBB, ALDH3A2, CORO1A, PSMD12, HNRNPA3, PMM2, H2BC5, HAO1, ATP1A1, RAI14, MCCC2, AKR1C3, TSN, PCK1, XPOT, UFSP2, NDUFC2, TPI1, NIPSNAP3A, PAH, TXN, PGK1, ATP5PO, SCLY, VIM, PRPF19, MMP17, PTK2, PGM2, NNT, DCPH1, EEF1E1, KHDRBS1, PCCB, HADH, RPL6, PGD, SQLE, ATP5PD, ECH1, NUCLEOLIN, GLYATL1, CREBBP, PRKAR1A, UBA52, IDH2, KARS1, SQOR, AKR1A1, TXNRD2, PLS3, C1S, EHD3, CPS1, ANPEP, AK3, TMEM63A, PHB2, RPS11, UFL1, TECR, FDPS, AADAC, PITPNA, PRKDC, ALDH5A1, HNMT, ANXA5, PSMA6, HSD17B13, PSMB9, EPPK1, MCCC1, ODR4, AKR1C1, MAOB, HP, UBA3, NARS2, ERAP1, HNRNPH3, HSP90AB1, AGXT, ECI2, MIA3, PABPC3, NANS, ACLY, COPA, GCAT, EPHX2, ATP5F1D, MYG1, TLN1, CAND1, ARPC2, WDR1, PSMB2, COX7C, INTS4, DNAJB1, ALDH1B1, LASP1, MVK, AK4, ALDH6A1, RFC3, DDAH2, ACTN4, GSTO1, PPP1CC, COL14A1, PCCA, ADH6, THOP1, PRKAB2, SERPINB9, ACOT1, PSMC3, EPRS1, PRP4K, YARS1, COL6A2, TAGLN, SHMT1, DHTKD1, EPB41L2, GDPD1, MVP, CYP4F2, ADK, PRXL2A, TEX2, GDI2, RPS29, ATP5F1A, MRPS27, NDUFV1, MYH10, H4C1, UPF1, HKDC1, VDAC2, AFDN, CFI, RDH16, LMNB1, PTGES3, EHHADH, ACO1, ABCD3, AGL, GAPVD1, GHITM, VWF, CA2, IQGAP2, CAT, H2BC3, ATXN10, DNAJC5, CS, TF, VCL, MCU, GLUD1, CALR, EIF3G, COPG1, PGRMC2, ARHGAP1, PAK2, ABCB4, CPT1A, CCT6A, COX6B1, AS3MT, PON1, SLC12A4, HADHB, FLOT1, DBI, NUDT21, ACAT1, ALDOB, CCT2, RPL18A, HMGCL, GJB1, MTHFD1, CES1, DYNC1H1, PHKG2, CTNND1, RPS12, ABHD6, EIF1AX, XRCC5, NOP56, SHTN1, OTC, NDUFA12, ATP5MF, CYB5R3, MDH2, BHMT, RPS8, EEF1G, RPS14, SLK, RBP4, ACTR2, RAB14, ACADVL, TMT1A, HMGCS2, RPL31, B2M, SUN2, BCKDHB, MAT1A, TMEM205, TUFM, ACOX2, MTHFS, AOX1, PHYH, PPIF, CACYBP, VWA8, HSPA1B, RAB13, ASPN, ATAD3A, PSMC4, PLD3, STAT1, HNRNPA2B1, HSPE1, AGT, RPL35A, PGAM4, SPTB, ANXA4, SCRN3, AGMAT, TRIR, AMACR, CUL1, MTTP, CFB, TPD52, CCT4, RAD23B, LMNA, ORM1, MYDGF, ANXA1, UGDH, ETFB, GATM, CFL2, GNPAT, CHCHD3, GLDC, SLC27A2, FTL, OXSM, S100A10, YWHAZ, ALDH9A1, SNRNP70, ALDOA, SCFD1, SNRPA, A1CF, HNRNPK, PKLR, TALDO1, BLMH, LYN, NDUFC1, TST, YWHAG, HADHA, SOD1, SF3A1, FAH, VAPB, HDLBP, ADI1, ARSL, PGM3, RPL10A, CYP3A7, RANBP10, HSPA9, HNRNPA1L2, ANKFY1, CLTC, LMNB2, FBL, DHRS1, SYVN1, SNX6, CLYBL, DNAJB9, ACSM2B, PON3, RPL10, TAP1, GPX4, ACAA2, PDIA4, PBDC1, GLUD2, IQGAP1, PDCD6IP, SBDS, ZNF569, MIOS, MRPS30, PPP2R1A, CYB5A, HYOU1, SFXN1, COL27A1, APCS, CMTR1, PYGB, RAB7A, SPCS2, FABP1, PRKACB, TCP1, SDHA, UBE2V1, HSDL2, EEF2, ATP5MK, APOC1, ACAT2, HNRNPC, ASS1, RPN2, YWHAB, ACAD9, AP2A2, NDUFB3, HSD17B4, TJP1, ATOX1, IMMT, BCKDHA, MYO15B, CCDC51, GGH, PC, SAR1A, SLC2A2, DDX39A, CRYZ, RPS7, NAP1L1, ACTR3, HSP90B1, AK1, FLNA, SARS2, FGA, ACAD11, HIBADH, KHK, ACTA1, DECR1, HAL, MACROH2A1, BZW1, CAVIN1, LSM6, GNAI1, DNAJC3, PRDX2, PSMA1, CSTB

Column: CTM2-11-e313-s011.xlsx-Sheet2_Kac_sites_annotation-Gene_name; CTM2-11-e313-s011.xlsx-Sheet4_ModifQuant_Diff-Gene_name
Caption: Supporting Information  Click here for additional data file
Genes (766): UPF1, GDI2, LCLAT1, TBL3, PLD3, ACOX2, PSMA3, HCLS1, APCS, PSMD2, AADAT, TMED9, PRDX3, DSP, YWHAE, PGAM4, ACO1, OTC, TAGLN2, NAMPT, PGM1, CPS1, PPP2R1A, FLNB, PHKG2, TSN, ZNF569, DDT, EEF1G, GSTZ1, SPTBN1, SYVN1, FLNA, FHL1, HBB, GBP1, ALG2, LMNA, ANXA5, CTNND1, GMPS, PTGR1, RAN, RPN1, CLTC, FBP1, PSMD5, RAB14, CD58, COL27A1, CCT5, SUCLA2, VDAC2, LDHA, CAND1, PSMD6, SCP2, HSPA5, LMAN1, MPC1, TECR, CFHR1, PYGL, FIS1, IQGAP2, RPS19, MRPS30, UBA1, CBR4, C3, RMDN3, AP3B1, DPP3, ACADVL, ACAD9, ACSM2B, PBDC1, SNX1, HAAO, ACAA1, CFI, TALDO1, EEF2, HDHD3, RAB7A, ATP5PD, ANXA4, EPB41L2, HNRNPC, SERPINA10, PLS3, PYGB, TATDN1, ACTR6, COASY, SF3A1, CAT, PLEC, GDI1, AGFG2, RDH16, HMGCS1, FAM50A, PCYT2, TYMP, CACYBP, IMMT, H2BC3, ME1, SUN2, PGM3, AKR1C3, FGA, CDA, HNRNPA1L2, HSPE1, ALDOA, NOP56, ADH1B, TLN1, PKLR, PCK1, SNTB1, KHK, VPS35, SFPQ, ACOT8, HAO1, EML4, PHYH, COL14A1, PPIB, SAT1, NUP107, RAI14, NONO, CKAP4, AGL, NARS2, CNN3, ALDH9A1, PCK2, SCFD1, MYH9, MYLK, DBI, TMED10, GPX4, PMM2, H2BC12, VIM, PITPNA, ACSM5, CYB5A, HMGCS2, MTHFD1, BPHL, SSB, SUB1, LYN, SARS2, SCLY, ABCD3, ANXA1, DHRS1, ATP1A1, SNRPB2, CYP2E1, STAT1, GCAT, UGT1A4, BCKDHA, CCT4, UGP2, MCCC2, SNRPD2, NAPA, EPPK1, RDX, ATP5F1C, NIT2, COMT, GSTO1, ABCB4, XRCC6, RPL10, NIPSNAP3A, BLMH, AHCYL1, PSMB10, PFN1, PGRMC2, NNT, MAOA, TST, CAPZA1, SNX5, DNAJB1, EPRS1, CA2, ATP5F1A, YTHDF2, ECHDC3, FTCD, PPP6C, CYP2D6, DCXR, PAH, TUFM, PDIA3, CALR, CTNNA1, S100A10, ATP6V1E1, NNMT, CREBBP, HACL1, DHRS4L2, FASN, TKFC, HNMT, ERAP1, GJB1, LTA4H, CRAT, SOD2, ECH1, EEF1B2, FBL, VWA8, PARK7, RPL22L1, PSMA5, BCKDHB, EIF3G, ODR4, MVK, LMNB2, SBDS, PRDX1, PGD, C1S, TCP1, PPIA, ATP5MK, MAOB, MAGEA6, ARHGAP1, ADH4, HNRNPK, HAL, CYP2C9, HSP90AA1, H2BC5, SQLE, CES1, RABEP1, RUVBL2, HIBCH, ALDOB, RPL35A, PGM2, TKT, ASPN, VAPA, GLYAT, HSPA8, RPS14, RPS12, PPP1CC, RPS2, YARS1, ACSL1, HSPA1B, AK2, VCP, HBA1, ALDOC, SEC31A, SNX6, DNAJA1, GLOD4, UFL1, MYO15B, CAPN1, PC, AADAC, CISD1, PON3, LONP1, ARSL, NDUFC2, CSE1L, AK4, CSDE1, PPA2, RPS17, XDH, TXNRD2, UGT2B7, HYOU1, BCL2L13, ORM1, GCSH, RAD23B, DNAJB9, FGB, SEPTIN6, EHHADH, FAHD2A, UBA3, DHX15, RIDA, TIPRL, AKR1B10, IQGAP1, NPM1, ITGA1, CFB, SHMT2, MVP, PON1, SEPTIN8, FKBP2, YWHAB, BHMT, CCDC51, DAZAP1, APOL3, ACOX1, EIF1AX, FMO3, RANBP10, ABCF1, RBX1, PRXL2A, SPTB, CSTF3, PSMB9, GYS2, B2M, DDB1, AGT, ACOT9, PA2G4, GHITM, SAR1A, SNRPA, CHCHD3, TPI1, MTHFS, EIF4A1, H3-3A, RPS21, ADH1A, SLC12A4, MSN, NADK2, FTL, AKR7L, SLC4A1, ATAD3A, HSPD1, VDAC1, EIF3L, MCU, ABAT, HP, DECR1, MRPL46, SEPTIN11, ABHD6, FH, ACTR3, ATP5PB, SULT1E1, ASPH, HOGA1, GLUD2, HIBADH, MMGT1, TES, HNRNPU, DDX39A, PGK1, AFDN, RARS1, ANXA6, LMNB1, INTS4, MMUT, MYH10, GART, PRKCSH, COL6A2, HNRNPUL2, CPT2, CARS1, CCT3, ACSS3, OXSM, WDR1, CMTR1, ATP5PO, SUGP2, RNPEP, TPM4, SDHA, COQ3, PSMD1, FMO5, HMGCL, EP300, CYB5R3, UGDH, ALDH1L1, NT5C, SPCS2, PCCB, ALDH3A2, DLD, HSD17B12, ACAT1, RPS24, RAB18, SFXN1, GUK1, GNAI1, YWHAZ, PSMC4, HPD, BZW1, ALDH6A1, MRPL11, AKR1C1, ABCD1, RPS11, ATP1B1, SERPINA1, EPHX1, NDUFA5, TPD52L2, ECI2, PHB2, CCDC25, SEC14L2, STBD1, ACTN4, PGAM5, TMEM205, PRP4K, PDIA4, CFL1, RPL11, ACADM, HSPA4, KYNU, PABPC3, NUP188, HSP90B1, SLC27A2, TMT1A, COX6B1, POLDIP2, CAP1, MRPS27, VWF, UAP1, NDUFC1, TXN, RPS29, UBA52, PPIF, GCHFR, HNRNPA3, ACAT2, YWHAG, ENO1, ANXA2, ING4, THOP1, ACTA1, AFG3L2, SEPTIN7, RAC1, RPS3, MIA3, MDH2, CS, NIPSNAP1, LACTB, ADK, KHDRBS1, NUCLEOLIN, DNAJC5, GAPVD1, IVD, DOCK7, SLC2A2, ALDH1B1, GATM, EEF1E1, ACO2, RBP4, H4C1, SLC25A3, VCL, SF3B1, FDPS, SQOR, GOT1, PSMA1, NAP1L1, EHD3, IDH1, IARS1, FAM162A, SERPINB6, NME2, ETFB, RPN2, ATP5MF, IARS2, MTTP, RAB13, CANX, SND1, MMP17, ACAA2, MRPL28, GLDC, TRAP1, RFC3, SEC23IP, EPHX2, GDPD1, PRKAB2, LSM6, CBR1, SULT2A1, FGG, CRK, ADI1, MMAA, PSMA6, MYDGF, PCCA, LUC7L3, SNRNP70, COX7C, AMACR, SHTN1, CBS, TMT1B, MOB2, DHTKD1, AK1, AOX1, MDH1, RPL18A, ANPEP, ARHGDIB, TJP1, MCCC1, NDUFB3, USO1, XPOT, COL6A3, UFSP2, MIOS, GSPT1, CFL2, TPD52, HSPB1, AASS, CSTB, OSBP, UGGT1, GOT2, ACOT1, GLUD1, A1CF, DNAJC3, HKDC1, ABCC2, ENO3, F9, PDHA1, ACTR2, VDAC3, RAD50, HADH, NDUFA12, GRHPR, AKR1A1, PRKACB, SRP9, BCAT2, NHERF2, ALDH4A1, DGUOK, HSD17B4, CPT1A, CLYBL, COPG1, IMPDH2, ALDH7A1, SHMT1, ALDH2, ECHS1, GSTA1, ARPC2, PRKAR1A, RPS8, MEF2D, BCAP31, ATP5F1D, TF, NUP85, APOC1, ARCN1, TMEM63A, HADHB, PAICS, BCKDK, HAGH, CYP3A4, CCT2, STAT3, AGXT, TRIR, SPTAN1, AHSA1, STARD10, VAPB, TPR, PSMB2, GAPDH, AP2A2, CYP3A7, RPL31, PRPF19, UBE2V1, SORD, PAK2, ETFDH, ACLY, SERPINB9, PHPT1, GLYATL1, DMD, POR, MACROH2A1, XRCC5, RNF40, KARS1, CDC42BPB, PRDX6, CAV1, RPL10A, CMPK1, SOD1, SLC25A6, ATXN10, ADH6, TAGLN, HNRNPH3, ANKFY1, HSP90AB1, TGM2, FAH, BLVRB, GNAI2, PIPOX, DMGDH, FABP1, GBE1, CRYZ, RPS7, DCPH1, TEX2, HSPA9, HNRNPA2B1, GLUL, RPS4X, PTPN23, HADHA, AKR7A3, GATD3, NUDT21, AGMAT, GCLC, CPPED1, PSMD12, DNM2, CCT6A, A2M, SUCLG2, PTGES3, MFAP4, AK3, PDCD6IP, COX4I1, DDAH2, SLC25A1, UTRN, GNPAT, CTSD, ATIC, PRDX2, HSDL2, CAVIN1, MRPS25, MAT1A, TXNDC5, ACAD11, NANS, SLK, OGDH, LASP1, ALDH1A1, P4HB, SRPRA, NDUFV1, RPL6, COPA, TTC1, DYNC1H1, ERP44, ARHGDIA, MYG1, HNRNPL, ALDH5A1, PSMA4, OPLAH, PSMC3, AGXT2, TAP1, PRKDC, IDH2, SLC25A5, APOA1, AS3MT, SCRN3, HSD17B13, CMBL, ACADSB, CUL1, CORO1A, ADH1C, CYP4F2, BDH2, BAAT, DLST, TOP2B, AIFM1, ATOX1, DNAI2, GGH, SMC1A, IDI1, HS1BP3, FLOT1, PTK2, ASS1, HDLBP

Column: CTM2-11-e313-s014.xlsx-Sheet1-Gene_name; CTM2-11-e313-s014.xlsx-Sheet2-Gene_name
Caption: Supporting Information  Click here for additional data file
Genes (1180): PDCD5, VPS37A, BDH2, UFM1, DNAJC17, CIDEB, SUOX, SAP18, CPPED1, IQSEC1, RALY, EI24, RPS15, MSRB3, APIP, LIMA1, DYNC1I2, SLC25A6, PGM3, TXN, SPTB, AK1, CST3, RRBP1, MUC8, MYEF2, PSMD9, LAMA5, APOC3, CAPN1, MRPL33, ARPC5, OGDHL, RPN1, NDUFAF8, KNG1, OS9, TCEA3, EIF3E, FN3KRP, ENGASE, PPID, ELOB, ELAVL1, TEX14, SCFD1, DCTD, IL1RN, HINT2, AIMP1, NDUFB7, PGD, AGXT2, IDE, KRT18, MRPS23, GPD1, ACADVL, IBA57, LGALS4, PALMD, ACSL5, CPVL, SMAD1, GCHFR, MPDZ, APOE, ABCD3, RPL18, UGP2, ITGAV, CLTB, AGMAT, PLEKHA7, TOLLIP, AMACR, HS1BP3, NAPRT, PFN1, SFXN1, CKAP4, CLU, ZFYVE19, ECHDC2, UPF1, ELAC2, CENPV, FAH, H3-7, PDIA5, TFR2, APOC4, NFKB1, LSM12, RPL31, MYDGF, WDR37, ELOA, LGALS1, RPL30, U2AF2, ERP44, EMD, HBG1, LYPLA1, HEATR6, PTRH1, HP1BP3, AHNAK, ALYREF, BUD31, VWA1, LSM8, PIN1, TPR, PSMB10, DNAJA2, CCT8, MRPL53, COLEC11, BGN, KIAA1217, PDSS2, SOD2, TOMM34, TSTD1, MPP1, CBX3, PDIA6, MPST, H2BC26, AGA, ATOX1, UBFD1, ABI1, DLAT, CYCS, RBM15, RPL4, CCDC177, STOM, IFI35, MTCH2, PTMS, ANXA1, GCDH, ALDOB, ATP5MG, SGCD, FUOM, OTUD6B, ECM1, ACAT2, FGGY, SLC25A13, APRT, PKLR, LSM2, APOH, BAX, ARPC5L, SNTB1, HAO1, MRPS6, AKR1C4, STARD5, ARHGDIB, PEPD, NDUFB10, C9, CTTN, AK4, BAIAP2, SLC27A2, PKP2, PIP4K2C, CELF1, PIP4K2A, DBT, ASPG, NIPSNAP1, SDHB, NMRAL1, NID2, RPL35A, DCXR, HSPG2, DTYMK, MRPS16, CHDH, TJP2, ECH1, KARS1, PRODH, MIA2, FASN, FLII, PCBP2, PRR12, FKBP3, PIR, IMPDH2, HAAO, EEF2, RDH16, RIDA, AP2M1, GOSR2, HDDC2, EEA1, POLR2L, MTFR1L, FKBP15, C1QBP, TMPO, GET4, COL6A1, PLIN1, CAPNS1, NDFIP1, S100A9, PLIN5, ATMIN, UROS, CSRP2, CHMP1A, SOWAHC, PRKDC, SF1, ANKRD61, ANGPTL6, ANK1, RDH14, HMG20A, MACROH2A1, FMO5, CBX8, RPS19, CCT7, ANXA6, GOLGA5, PRRC1, RPL5, CPLX2, CBX1, GRHPR, RILP, SEC22B, NPM1, CYB5A, MAPKAP1, BTF3L4, LMNB1, GIGYF1, TRAPPC2L, RPS29, NDUFS8, COPA, MRPL13, EHHADH, FGA, TXNRD1, ATP5F1C, ACSL1, TFPI, SEC24B, FCN2, SLC25A4, MAT2B, EIF2B4, GON7, CACYBP, HDAC10, AKAP12, APOB, CRKL, CHMP2A, RPS23, BCAS2, RPP25L, SEC61B, SLIRP, ACOX2, ZYX, EPB41L5, PAICS, KLC4, TUFM, RPS6, PGP, HSDL2, EHD4, HADH, PFDN2, NUDT2, POLQ, APEX1, USE1, NSUN2, IRS1, ARG1, GRB2, LMNB2, COX5A, AKR1D1, COBLL1, POLR2B, MYOF, SUCLG1, SHMT1, LDHD, ANGPTL4, HAGH, PAH, ARG2, NAGK, NDUFA13, CPS1, CS, GLYCTK, TTC9C, SND1, RPS8, PLEKHA6, SRP19, IVD, TIMCC, UBQLN4, XDH, GALE, ACOT13, ACOT7, MAST4, TXNDC17, WTAP, BUB3, PPIE, HBE1, UPB1, ERCC5, NQO2, ACTR2, NDUFB5, TST, CTCF, SAFB2, MLXIPL, SNRPE, EIF3G, DNAJB4, C4BPA, RPS12, ATP5F1D, RPL32, AMDHD1, GPX1, NAGLU, CGN, SIRT5, PSMB1, SLC27A5, GPATCH4, BDH1, SETD7, NUCB1, PSMB7, TK2, CNPY4, MOB2, EHD1, UQCR11, FAU, ADA, ATP5PD, XPA, TIMM8B, LRP1, MMUT, COMT, PAPSS1, ADSL, GFUS, AUH, RPS3, MRPS21, GATD3, DOK2, PRRC2C, PCCA, RBM3, AKR1C2, ADH5, NUP98, EPHX1, ERICH5, LAMTOR2, AKR1C3, MRPL17, DDOST, MTG1, STAU1, AGL, SLC2A2, LSM11, PNN, EPRS1, RPL11, EMILIN1, PSMA6, HAL, CNRIP1, REEP6, AKT1S1, FDX1, CORO1A, PRKAR2A, CBR4, LAMTOR4, KGD4, CAND1, CISD3, LRRC47, IGSF8, SNAP29, PYCR2, GPHN, TF, P4HB, NUMB, PDIA3, PSMA5, ARHGAP18, RPL22, PQBP1, NAPG, HBB, PTER, H2BC13, VAT1, CBR1, PSIP1, PPP1R11, ETFA, SDSL, RTCA, SLTM, ATXN2, GGACT, ATP5ME, F12, USP5, MATN2, EEFSEC, SDS, NKIRAS2, CTSZ, TUBGCP2, DNAJB1, CYP27A1, MRPS34, BID, HGH1, HNRNPH2, QKI, PHB2, PTRH2, FKBP2, ADPRS, PCYT1A, CRAT, SOD3, RPL34, SSB, MYO6, RPS16, AFG2B, NDUFA7, SON, TRAPPC6B, TMEM263, PCK2, HSPD1, NDUFS7, EEF1G, HNMT, ACTG1, PARP1, CCDC22, RPS5, HADHA, WBP2, H1-0, CHCHD3, AKR1C1, ISG20, COX7C, HMGCS2, COL18A1, WDR13, MRPL40, TIMM8A, MAD1L1, PLIN3, PAPLN, PDLIM2, LONP2, GNG12, CAMP, HSD17B4, PSMC4, SF3A1, CCT3, JUP, BCKDK, SGTA, MMAB, NDRG2, CHMP5, MRPL14, EHD2, CAP1, CLINT1, SH3GLB2, MCRIP2, MAT1A, COL1A1, TCEA1, FH, CALCOCO1, KHDRBS1, HSD17B8, PLA2G12B, RPL18A, FABP5, ALDH3A2, SNRPD3, VDAC3, DDX42, SERPINA3, ALDH8A1, KIF13B, RPL13, GSDMD, PIPOX, SIGLEC1, GCLM, CORO1C, SFXN3, RPL6, APOA1, SCCPDH, NDUFA12, RPS14, CAST, HSD17B13, BAG2, MOCS2, HNRNPAB, PACSIN3, DHRS2, RPL21, EIF2AK2, NIT1, PYCR3, SYNCRIP, FN3K, AIFM1, EIF3I, PCCB, BTAF1, CRK, MTAP, ABAT, CYB5R3, RAP2C, ACAT1, ITGA5, SCO2, RBP1, UBE2M, PFAS, GLDC, DHX9, ATL2, LGALS3BP, COX5B, DUSP23, GMPS, CREG1, DLD, GPT, PPIF, SNRPF, NUP35, RPL8, AK3, COPZ1, ATP2B3, AFMID, RAVER1, AOX1, ADAMTSL4, RPS3A, FABP3, SSBP1, OTC, AK2, ATP6V1E1, KCMF1, CCDC50, ECHDC3, DSG2, AIF1, DDAH1, GDA, GRSF1, MSRB2, SFPQ, CHCHD5, ENDOG, TPP1, ACP6, RIPK1, ZW10, ASPN, DDX5, COL4A1, NDUFA2, PA2G4, RCC1, UROC1, UQCRB, SULT1A3, TRIM56, IDH2, RAE1, TSEN34, APEH, ARAP1, DDX46, TBC1D4, CEP170B, EPHX2, C2orf72, TAGLN, RPL37A, NUDT8, NUBPL, C8orf82, ETHE1, MIA3, LSS, PARP10, DDX1, NDUFS1, DNAJA1, AASS, NUCLEOLIN, GPX4, TUBB2A, RBM26, VDAC1, MLIP, HNRNPA0, ACADS, TMOD1, MRPS28, LSM4, USP16, LASP1, SEC13, ADH1A, MECR, SLC25A5, UQCRC1, NPM3, MYL4, NDUFA9, LAMB2, UGGT1, GCSH, FAHD1, OCIAD1, SDHA, HNRNPL, GLOD4, FMR1, PSMD2, NUDT5, PCYT2, CDK2AP1, EPX, METTL26, TTC1, CLYBL, PSMD5, BTF3, ESD, PCMT1, NDUFS5, CD14, GLYR1, TIMM9, FLNC, ACAA1, PYM1, COTL1, OPA1, NFIC, RPL38, TINAGL1, NUDCD2, CNOT12, CCDC12, GCAT, MYH10, PDXP, TWF1, LRRFIP1, UBXN4, PRDX3, CDC5L, CFL2, IRF2BP1, ATP5PO, ZCCHC8, TOMM70, DTD1, NKIRAS1, SGTB, ASPDH, CTNNB1, ACAD8, FTCD, SAFB, SDHAF2, IDH3A, ARFGAP3, PGAM2, IDI1, LUM, SRRT, ASB9, GPX2, ASL, RPS21, VBP1, STRN4, MYL6, MAT2A, DMGDH, COL6A2, TTN, MIMS2, GIPC2, TRIM28, CAPZA2, ALDH2, TAF4, MRPS14, UGT2B7, TAB2, PYCARD, PSMB9, FOXK1, PRPF19, ITPA, MRPL2, HDDC3, SLC27A3, ASPSCR1, ERC1, DNAJA3, LYZ, PATJ, CUTA, BKGD, TOM1, CNDP2, SLC25A11, AHCY, QTRT1, DBI, EDF1, VARS1, DPP7, CTSF, MCCC2, STARD10, ACAA2, HIBCH, HAMP, LRRC59, DPY30, MIF, CASP10, DDX24, PRPF18, ADHFE1, SNX3, HSD17B10, ACAD11, GSTT1, MRPS25, LMNA, KDM1A, MYH14, SNX12, SPATA18, UQCRC2, ISCA2, SYF2, HAO2, PC, SULT2A1, RBM22, CNN2, RETN, PRKCSH, DDRGK1, PPL, PFDN4, PWWP2B, PCK1, SCLY, IDNK, DNPH1, HPD, HADHB, PIN4, MRPL49, CGNL1, NFS1, DHCR7, ABRACL, ETFDH, DNAJC11, RNPEP, PDLIM7, ALAD, NDUFA8, CLPP, FUBP1, CCS, GTPBP4, YWHAG, RPIA, SCP2, NHLRC2, RPLP2, MTMR12, MPO, UFL1, RPLP1, CAPZB, EXOSC4, RPL9, NNT, LIN28B, PALM, GATM, GMFB, ARFGAP2, FAM120A, CMPK2, ROCK2, EMC10, PGRMC2, COX6B1, MTTP, MRPL55, FLOT1, DBNL, MAOB, EFHD2, SEC23A, TIMM10, IMMT, ADK, GAS2, ABCF2, APOL2, PSMD4, PSMC2, ADH6, SNRPD2, SRD5A2, CHORDC1, NECAP2, TBL3, EHD3, PSME1, CIRBP, SNRPA1, SMARCB1, C1orf198, COASY, RTF2, NENF, GOPC, GATD1, TPT1, RPL28, CASP1, LIN7C, KPNB1, SREK1, ASCC1, AARS1, RPS7, MRI1, MMAA, CAVIN2, PSMD11, EIF4G2, MGMT, PSMB3, ACAD10, RPS20, IRF2BPL, RUVBL1, QDPR, GPLD1, SPTBN1, HTATIP2, ACSM1, PAPSS2, CYB5R1, CAT, DCTN5, LIME1, SMUG1, HBA2, SNRPD1, IRF2BP2, MYL6B, AMBP, TIMM13, AIP, GLYAT, ACP1, MRPL11, MRPL23, CHMP1B, XPO7, TARS2, CTSG, HDHD3, INS-IGF2, ABI3, AAMDC, AGXT, CEP41, IRGQ, LIMS1, PAXX, VASP, RPS18, AGRN, NHERF2, REPS1, CSTB, RPL27, MYLK, TACC1, RAD23A, PPBP, LRCH4, TCP1, HSPA4L, GBE1, TGFB1I1, DHRS1, RPL14, ERAL1, PGRMC1, LARP4, RABL3, NEDD8, ALDH5A1, MAP7, MAEA, PPP5C, GLRX3, PAFAH1B3, TNNI3, FSCN1, GGT5, STOML2, METAP2, SPAG9, LAMTOR1, NUBP1, HECTD3, OAS3, PTBP1, TFAM, ETFB, SIAE, ACADSB, SHROOM2, ALDH1B1, ITIH1, RPRD1B, NDUFS4, ARL3, SDF2, MTHFD1, ADH4, ACYP2, LSM14A, PXN, C1R, SPR, ROCK1, ALDH16A1, HTRA2, OXSM, CRYZ, RPL36, SPI1, NUP93, HINT1, MIX23, SYNPO2, ECHS1, NDUFS6, EIF2S2, DNAJC3, PFDN5, RPS25, APOC1, NDUFB1, NDUFA5, STMN1, SCRN2, SARDH, TRIOBP, RPS24, PSAP, PCNX3, OPLAH, WARS1, ABLIM1, NOP10, DUSP3, MTO1, HDHD5, LIMD2, STEAP3, MZB1, MRPL15, LHPP, MRM1, TBCA, NDUFA6, PDHB, SH3GLB1, PPP1R8, TTC36, CHMP2B, SEPHS2, ATP2A2, PKN1, EIF4B, CFHR5, CC2D1A, CAD, LPP, HDAC7, SRP14, MAP4, LMCD1, MRPL45, IDH3B, RBP4, TMF1, LYRM7, MAN2B1, PLPBP, SDF2L1, SPAG7, MDH2, CPNE1, GNB1, MESD, PSMD3, HEBP2, CTNNA1, PSPC1, CTSC, MRPS26, INHBE, KHK, RBM15B, RTCB, TPM1, OCIAD2, CLEC4M, CMBL, RFC4, DNPEP, MBL2, FBL, CNN3, OR51E2, OGDH, ALDH9A1, HEBP1, PMM2, GPI, NHERF1, UCHL3, RPS17, INTS12, RPS28, SDR39U1, IGK, KHSRP, ALDH7A1, HIBADH, PHYHD1, NFATC3, FXN, GRIPAP1, PECR, RAN, PHKB, NMNAT1, NAP1L2, SPTBN2, EEF1D, CPOX, MRPL10, H1-10, PLS3, CLTA, MRM3, PGLYRP2, C2, IGH, NOLC1, CRADD, HYI, GLRX, ALDOC, LMO7, PTPN11, PSMC1, ADH1C, ADAR, MRPL41, PSMC3, GOLGA3, NGFR, PGLS, OSTF1, FDXR, CZIB, BPHL, ALDH4A1, VDAC2, MRPS7, HSP90AB1, GOT2, OSBP, IMMP2L, ANXA11, VTA1, PSMB6, GADD45GIP1, KMO, SBDS, RPS13, DCTN4, C6, SAE1, NONO, KLF13, GGA1
